Paper: PMC12811748
Gene lists read by software from the paper's tables and supplementary files (Rummagene). Names were converted to human gene symbols, whatever the organism studied; row order is not kept.

Column: mmc1.docx-2-Closest_Gene
Genes (24): BIN1, EPHA1, CR1, CLU, ADAMTS1, PICALM, CASS4, CLNK, SLC24A4, INPP5D, CD2AP, ZCWPW1, MEF2C, FERMT2, IQCK, MS4A6A, PTK2B, NME8, ADAM10, CELF1, ECHDC3, CD33, SORL1, ABCA7
